Source: Rummagene, which extracts columns of genes from supplementary tables. Genes are given as human symbols even where the study used another organism, and not in the table's order.

Genes (894): ABCA5 ABCB9 ABCE1 ABHD17A ABL2 ACIN1 ACOT9 ACSL3 ACTG2 ACTN4 ACTR2 ADAMTS9 ADCY4 ADGRG1 AEBP1 AFAP1 AFG3L2 AFTPH AGAP1 AGAP3 AHCTF1 AHCYL1 AHI1 AHSA1 AKT1 ALKBH3 AMD1 AMFR AMMECR1L AMPD2 ANK1 ANK2 ANKAR ANKRD11 ANKRD13A ANKRD33B ANP32B ANXA2 ANXA5 ANXA6 AP1G1 AP3D1 AP4B1 AP5M1 APCDD1L API5 ARCN1 ARF4 ARFGAP1 ARHGEF10L ARHGEF3 ARHGEF7 ARHGEF9 ARID1B ARIH1 ARL13B ARMH1 ARPC2 ARRDC3 ASAP1 ASNS ASPSCR1 ATAD2 ATF2 ATF7IP ATG12 ATG16L2 ATG9A ATP13A3 ATP1A2 ATP2B1 ATP2C1 ATP5PB ATP6V0A1 ATPAF2 ATXN2 ATXN2L AXL AZI2 B9D1 BBOF1 BBX BCAR1 BCL11A BCL2L11 BCL2L12 BEX4 BIRC3 BLTP2 BRD10 BTBD10 BTRC C14orf132 C16orf46 C19orf12 C6orf136 C8orf58 CALCRL CAMK1 CANX CAP2 CAPN5 CAPRIN2 CARD19 CAST CBX4 CCDC14 CCDC66 CCDC82 CCDC92 CCM2 CCNL2 CCNT2 CD44 CD63 CD81 CD82 CD99L2 CDC42BPA CDC42SE2 CDH1 CDH11 CDH23 CDK10 CDK16 CDK2 CDK5RAP1 CDS1 CDYL CEBPZOS CENATAC CENPC CENPV CEP170 CERS4 CFAP69 CGREF1 CHD2 CHMP2B CHMP3 CHMP5 CHRAC1 CHSY1 CHTF18 CHTOP CHURC1 CHURC1-FNTB CIBAR1 CIC CIMAP1B CKMT2 CLEC16A CLIC1 CMTM7 CNN2 CNOT2 COA1 COBLL1 COL1A1 COL1A2 COL3A1 COL9A2 COPA COPE COPS3 CPEB4 CPNE1 CPSF4 CPSF6 CPSF7 CREBBP CRELD1 CREM CRIP2 CRTAP CSNK1D CSNK2A1 CSRP1 CTBP2 CTDNEP1 CTDSP2 CTTN CUL1 CYLD CYP4F12 CYYR1 DAP3 DBR1 DCN DCTD DCUN1D4 DDAH2 DDR1 DDX11 DDX3X DDX6 DENND2B DENND4C DENND5A DGKH DGUOK DHDH DHRS4L2 DHRS7B DHX34 DIAPH1 DLST DMTF1 DNAJA1 DNAJB6 DNAJC17 DNM1L DOP1A DST DTWD1 EDRF1 EEA1 EED EEF1A1 EEF1D EEIG1 EFHD2 EFNA1 EFS EGLN3 EHBP1L1 EIF1 EIF2S3 EIF3I EIF3K EIF4A1 EIF4E2 EIF4G1 EIF4G2 ELF2 ELL2 ELMOD3 EMP3 ENO1 ENTPD1 EPB41L2 EPHA2 EPHB1 EPS8L1 ERCC1 ERF ESYT1 ETV3 EVA1C EVC EWSR1 EXD2 EXOC3 EYA3 FAM114A2 FAM131A FAM193B FAM228B FAM3B FANCM FANK1 FBRS FBXL19 FBXO3 FDFT1 FGF13 FGFR1 FGFR1OP2 FLAD1 FNBP1L FNDC3A FOXN2 FRMD8 FURIN FUT6 FXR1 FZD6 G3BP1 GALE GAPVD1 GATA2 GATAD2A GCSAM GGA1 GGT1 GID8 GIMAP4 GLCCI1 GLIS2 GLMP GLS GNAI2 GPALPP1 GPBP1 GPR157 GPX2 GRAMD1A GRB10 GRIA3 GSKIP GTPBP1 GUCD1 GYPC HAPLN3 HCFC2 HDAC1 HDAC5 HDHD3 HELZ HES4 HIVEP2 HLA-B HLA-DQB1 HLA-F HM13 HMGN1 HNRNPA1 HNRNPUL2 HSD17B14 HSF4 HSP90AA1 HSP90AB1 HSPD1 HUWE1 HYI ICA1L IFRD2 IFT122 IGSF8 IL18BP IL1RN ILF2 ILF3 INF2 INPP1 IRF1 IRF7 ISOC2 IST1 ISYNA1 ITGB6 ITPR1 JAG1 JOSD2 JPT2 KANSL3 KATNA1 KCNC4 KDM3B KDM4C KHDRBS3 KIAA0040 KIAA1191 KIAA1328 KIF16B KIN KLHL24 KLHL5 KMT5A KMT5B KRT7 LAMA5 LAMTOR3 LARP1 LARP4 LATS2 LCORL LDAF1 LDB2 LDLRAD4 LENG8 LGALS3 LGMN LIMK2 LMO7 LONRF3 LRPPRC LRRC39 LRRC75B LRRC8E LRRFIP1 LSM12 LSM14A LSM14B LUC7L3 LYPD3 LYRM1 LZTS2 LZTS3 MACROH2A1 MAEA MAK MAP2 MAP2K3 MAP4K3 MAP4K4 MAP7D1 MARCHF7 MARF1 MARVELD2 MASP1 MATR3 MB MBIP MBNL2 MBTD1 MCFD2 MDC1 MDH1 MED6 MEF2D METTL14 METTL2B MFF MFN1 MICA MICB MIOS MKRN1 MLEC MMP24OS MMS19 MORF4L1 MPPE1 MPRIP MPV17 MPZL1 MRPL22 MRPL49 MRPL55 MRRF MTCH1 MTDH MTERF3 MTERF4 MTHFD1L MTMR12 MTMR3 MTRF1 MTUS1 MUTYH MX1 MX2 MYEF2 MYO18A N4BP1 N4BP2L2 NAB1 NACA NADK NAGK NAMPT NAP1L4 NCK2 NCOR2 NDST1 NDUFB2 NDUFV1 NDUFV3 NELFB NENF NF1 NFIC NFKBIE NFKBIZ NGLY1 NHERF1 NHSL3 NKTR NOAZFP NOD2 NOP16 NPHP4 NPLOC4 NR1H3 NR2C2AP NRIP1 NRM NSMF NSUN2 NTRK2 NUB1 NUP50 NUP98 NXPE3 OBSL1 OCIAD1 OGFRL1 OGT OSBPL9 PACRGL PALM2AKAP2 PARPBP PARVA PBRM1 PBX2 PCNX1 PDCD4 PDCD6 PDE8B PDIA3 PDPR PEA15 PEX5 PFDN2 PGM3 PHC1 PHF11 PHF14 PHF20 PHF21A PHGDH PHLDB1 PIK3C2A PILRB PIP5K1B PISD PITPNB PITPNC1 PITRM1 PKM PKP4 PLAGL1 PLAT PLCL1 PLD3 PLEKHA5 PLEKHA6 PLEKHB2 PLEKHM2 PMP22 POC1A POGZ POLG POLR2D POU2F1 PPFIBP1 PPP1R2 PPP1R21 PPP1R3E PPP2R5D PPP3CB PPP3R1 PPP6C PPT2 PRDM2 PREB PRKAA1 PRKCI PRPF39 PRSS16 PRSS8 PSMA2 PSMA4 PSMA6 PSMB9 PSME4 PSPH PTGES3 PTK2 PTMA PTP4A2 PTPN12 PTPN2 PWWP2A PYCR1 PYM1 QKI QTRT2 R3HDM4 RAB1A RAB34 RAB40B RAB8A RABGGTB RAC1 RAD23B RAI2 RALGAPB RALGDS RAN RANGAP1 RAP1B RBBP5 RBM12 RBM12B RBM23 RBM3 RBM38 RBM39 RBM5 RBMX RBSN RCC2 RELA RERE RFC1 RFFL RFX5 RGS12 RHOQ RHOT2 RHOU RIC8B RIF1 RIOK3 RITA1 RMP64 RNF114 RNF14 RNF167 RNF181 RNF185 RNF24 RNF43 RNF8 RNH1 RNPS1 RPE RPL22 RPL23 RPL29 RPL3 RPL5 RPL7L1 RPN2 RPRD2 RPS2 RPS25 RPS6KB2 RPS6KL1 RSRC2 RTN4 RWDD3 SAP30 SAP30BP SAR1A SCAF8 SCAPER SCMH1 SCRG1 SCUBE2 SDR39U1 SEC14L2 SEC16A SEC31A SEC61A1 SELENBP1 SELENOF SELENOI SEMA4B SEMA4C SENP5 SENP7 SEPTIN7 SERBP1 SERF2 SERPING1 SESN2 SESTD1 SETD5 SETDB2 SETMAR SF3B3 SFSWAP SGCD SH3BP5 SH3PXD2A SH3TC1 SH3YL1 SIK1 SIPA1L1 SIRT2 SLAIN2 SLAMF7 SLC15A4 SLC22A17 SLC25A14 SLC25A32 SLC26A11 SLC2A11 SLC2A4RG SLC33A1 SLC35E2B SLC35F2 SLC37A4 SLC41A2 SLC7A2 SLFN11 SMAD1 SMC4 SMG7 SMN2 SMTN SMU1 SNX9 SOD1 SP140L SP3 SPATA13 SPP1 SPRING1 SPRY1 SQSTM1 SRCAP SRD5A1 SREBF2 SREK1IP1 SRP68 SRPRA SRPRB SRRM1 SS18L1 SSB ST13 ST14 ST3GAL1 ST3GAL3 STAU2 STING1 STK40 STOML2 STRN3 STRN4 STX3 STX4 SUN1 SUZ12 SYNCRIP TACC1 TAF11 TAF1D TAGLN2 TANC1 TANC2 TANK TAPBP TARBP2 TAT TBC1D14 TBC1D8 TBPL1 TBX2 TCEA3 TCF7L2 TCP1 TDP1 TEAD1 TEP1 TERF2 TES TESC TET2 TFPI TGS1 THAP3 THOC2 TIMM8B TIMP1 TINAGL1 TINF2 TJP1 TJP2 TLCD5 TLE3 TMEM120B TMEM141 TMEM168 TMEM175 TMEM51 TMEM8B TMPRSS3 TMX2 TNC TNFAIP2 TNFRSF10B TNFRSF12A TOMM34 TOR1AIP2 TPM1 TPM3 TPM4 TPP2 TRA2A TRAK2 TRAPPC10 TRIM27 TRIM28 TRIM35 TRIM37 TRIP11 TRMO TRMT2B TRNAU1AP TSC22D1 TSC22D2 TSNARE1 TSPAN7 TSR1 TUBA1C TUBB4B TUBB6 TUBGCP6 TUFT1 TUT7 TXLNA TXNRD1 TYMS TYSND1 UBE2B UBE2D3 UBE2F UBE2G1 UBE2J2 UBE2K UBE2Q2 UBE2S UBE2V1 UBQLN4 UBR1 UBR5 UIMC1 UQCRB URGCP USP10 USP12 USP25 USP32 USP34 USP42 USP53 VCAN VCF1 VKORC1L1 VLDLR VMP1 VPS26A VPS37B WAC WARS1 WASF1 WBP1 WDPCP WDR82 WDSUB1 WIPF1 WNK1 WSB1 XPO6 YAF2 YEATS2 YWHAE YWHAQ YY1 ZBTB17 ZBTB25 ZC4H2 ZCCHC8 ZDHHC20 ZDHHC5 ZDHHC9 ZFAND5 ZFR ZFTA ZHX3 ZMAT1 ZMIZ1 ZMYM5 ZNF10 ZNF136 ZNF182 ZNF227 ZNF26 ZNF263 ZNF274 ZNF28 ZNF317 ZNF33B ZNF385D ZNF516 ZNF532 ZNF585B ZNF598 ZNF621 ZNF706 ZNF789 ZNF821 ZNG1A ZNG1E ZNRD2 ZNRF2 ZRANB1 ZSCAN21 ZZZ3
Column: srep01689-s2.xls-S37e-2_Inclusion_in_Cancer-GeneID; srep01689-s2.xls-S37e-2_Inclusion_in_Cancer-geneSymbol
Caption: Supplementary InformationSupplementary Files

Genes (415): AASS ABRAXAS2 ACAD10 ACAP3 ACIN1 ACTR2 ADAMTS9 ADGRG1 AFAP1 AHCTF1 AK2 ALDH7A1 ALS2 AMPD2 ANK1 ANK2 ANK3 ANKRD10 ANKRD33B ANKRD46 ANXA6 AOPEP AP3M1 APCDD1L APOL1 ARCN1 ARF3 ARFGAP1 ARHGEF3 ARHGEF9 ARID4A ARIH2 ARL5A ARMC10 ARMH1 ARPC2 ASAP1 ASPSCR1 ATG12 AZIN1 BBOF1 BCAR1 BCAS4 BCL11A BCL2L11 BIRC3 BOLA3 BRD9 BRI3 BTBD10 C14orf132 C14orf93 C6orf141 CAPN5 CBLB CCDC57 CCDC91 CD55 CDC42 CDC42EP1 CDCA7 CDH23 CDK10 CDK5RAP1 CENATAC CENPC CENPK CEP120 CEP170 CEP43 CEP83 CERS5 CHD6 CHEK2 CHKB CHPT1 CHSY1 CIBAR1 CISH CKMT2 CLASP1 CLDN15 CNOT2 CNOT9 COA1 COBLL1 COG2 COG4 COL9A2 COMT COX17 CPEB4 CPNE1 CPSF6 CPZ CREM CTBP2 CXXC5 CYP4F12 CYRIB DAG1 DCTD DCUN1D4 DDX11 DDX23 DECR2 DGKH DHDH DIAPH1 DTYMK EBAG9 EBPL ECHDC1 ECHDC2 EDRF1 EEA1 EEF1D EIF2B5 EIF3H ELN ENTPD1 EPB41L2 EPB41L3 EPHB1 ERCC8 ETV6 EXOSC3 FAM110B FAM120AOS FAM124B FAM193A FAM204A FAM76B FANCM FANK1 FAT1 FBLN5 FDFT1 FEZ2 FILIP1L FMNL2 FRS2 GALE GALK2 GATA2 GCSAM GFM2 GGT1 GGT7 GNPTAB GPX2 GRB10 GRIA3 GSTZ1 GUCD1 HDLBP HNRNPH1 HUS1 ICA1L IFT122 IL16 IL18BP IL1RN IMMP1L INPP1 INPP4B IP6K2 ITCH JKAMP KCNMA1 KDM4C KIF2A KIFC1 KLHL5 KRTCAP2 LAMA5 LMO7 LRIG2 LRRC39 LRRC51 LSM12 LUC7L3 LY9 MAK MAOB MAP2 MAPK1IP1L MAPK9 MAPT MARCHF2 MASP1 MB MCCC1 MDH1 MECP2 MED15 MED4 MED6 MFF MIEF1 MINDY3 MKRN1 MMP24OS MMS19 MORF4L1 MPHOSPH8 MPPE1 MRM2 MSANTD3 MTFR1L MTHFD1L MTMR12 MUC1 MUTYH MXD4 MYB MYCBP2 NACA NAMPT NAT1 NCK1 NDRG1 NDUFV1 NELFA NEU3 NGLY1 NISCH NOSTRIN NPIPA9 NRDC NSFL1C NSMCE4A NSUN2 NUMA1 NUP35 NUP50 OCRL OGFOD2 OLFML3 ORC3 OSBPL9 PACSIN3 PARPBP PASK PBX1 PBX2 PCED1B PCNX1 PFKFB3 PGAP2 PGBD2 PGM3 PHC1 PHGDH PIN4 PIP5K1B PLAGL1 PLAT PMM1 PNISR POFUT2 POLR3H POU2F1 PPM1K PPP1R3E PPP2R2A PPWD1 PRKCZ PRPF40A PTBP2 PTK2 PTPN12 PTPN2 PTPN21 PUS1 PWWP2A PWWP3A RAD1 RAP1B RAPGEF5 RASA1 RBBP5 RBIS RBKS RBM23 RBMX RCOR3 RERE RFFL RFX5 RHOC RHOH RHOQ RIC8B RIF1 RNF24 RPE RPL15 RPL37 RPL7L1 RPS3A RPS6KL1 RSRC1 RSRC2 SCML1 SCRG1 SCRIB SDHC SEC61A1 SEMA3E SEPTIN11 SEPTIN2 SERGEF SETMAR SGCD SH3YL1 SHISA5 SIPA1L1 SIRT2 SLC20A2 SLC25A40 SLC2A11 SLC37A4 SLC41A2 SLFN12L SMAD1 SMPD4 SMU1 SORBS1 SORBS2 SPAG16 SPATA7 SRCAP SRGAP3 SS18 ST13 ST3GAL1 ST3GAL3 STK40 STXBP5 SYNCRIP SYTL2 TAOK3 TAPT1 TENT2 TEX30 TFIP11 THAP3 THAP6 THNSL2 THUMPD2 TM2D3 TMCO6 TMEM106B TMEM119 TMEM44 TMEM63A TMPO TNC TNFRSF10B TOLLIP TPCN1 TPM3 TPP2 TRAFD1 TRIM14 TRIM35 TRNAU1AP TSC1 TSC22D1 TSFM TSNARE1 TSPAN7 TTC8 TTLL11 TUFT1 UBAP2 UBE2B UBE2G2 UBOX5 URGCP USP15 VIPAS39 VWDE WAC WBP11 WDFY3 WDR73 WIPF1 WLS WNK1 YWHAB YY1AP1 ZC4H2 ZDHHC20 ZFAT ZKSCAN8 ZMIZ1 ZNF107 ZNF143 ZNF182 ZNF248 ZNF28 ZNF292 ZNF333 ZNF385D ZNF433 ZNF512 ZNF585B ZNF664 ZNF680 ZNF706 ZNF789 ZNG1E ZSCAN21
Column: srep01689-s2.xls-S37e-3_Exclusion_in_Normal-GeneID; srep01689-s2.xls-S37e-3_Exclusion_in_Normal-geneSymbol
Caption: Supplementary InformationSupplementary Files

Genes (21): ABI1 AP3S2 BRD8 COL1A2 CTBS DPM1 EPB41L3 FBXW11 IFI16 KCTD20 METTL21A MOCS1 PRPSAP2 PTP4A2 SELE SERPINB6 SETX SIL1 UBQLN1 ZCCHC10 ZFAND1
Column: srep01689-s2.xls-S37e-4_Inclusion_in_Normal-GeneID; srep01689-s2.xls-S37e-4_Inclusion_in_Normal-geneSymbol
Caption: Supplementary InformationSupplementary Files

Genes (96): ACAD11 ADAM15 AGPAT3 ALS2CL ANKRD13D ARID1A ATF2 BCLAF1 C1D CAPN10 CAPRIN2 CASC3 CCHCR1 CHORDC1 CIMAP1B CLK4 CMTM7 COASY COL5A1 COPS8 CYB5R1 DDIT3 DDX24 DXO ECM2 EEF1A1 FANK1 FCF1 GLS2 GON4L GORASP1 GSTM1 HDAC7 HMGN1 HNRNPA1 IL17RE IRF7 KLHL21 LRRC75B M6PR MIB2 MIGA2 MPV17 MST1 NICN1 NPRL2 PCID2 PIWIL4 PKP4 PLA2G6 PLAGL1 PNPLA8 PPP6R3 PRP4K PSME2 PXN RAB3IP REPS1 RNF32 RPL13A RPL27A RPS25 RPS28 RPS6KB2 RPS9 SECISBP2 SELP SETD6 SH3TC1 SHISA5 SIPA1L1 SLC43A3 SMTN SRSF5 SRSF7 STING1 STK40 SUPT20H TAF1D TASOR TMCC1 TMEM184A TMEM25 TMEM91 TRIM26 TRIM27 TTC23 TUBGCP6 VPS28 WDR45 YJEFN3 ZC3H11A ZNF561 ZNF692 ZNF839 ZSWIM8
Column: srep01689-s2.xls-S38a-2_Inclusion_in_Cancer-GeneID; srep01689-s2.xls-S38a-2_Inclusion_in_Cancer-geneSymbol
Caption: Supplementary InformationSupplementary Files

Genes (116): ABCD4 ACHE ACOT8 ACSL4 ACTG2 ADAM15 AGPAT3 ALAD ALDH1L2 ALPK1 APPL2 APTX ATF2 BID BPHL C1D C1orf159 CARD8 CBX3 CC2D1B CCHCR1 CCSAP CD37 CDK5RAP2 CEP120 CHD4 CIMAP1B CKMT1B CLK4 COMMD3 COPS8 CTDSP2 CXorf38 CYB5R1 DHRS2 EDF1 EEF1D EIF3E EMC9 EPS8L2 FAM13A FKBP11 FUBP1 GAK GLS2 GPATCH4 GSTM1 HDAC10 HDLBP IDH3B IL17RE INPP5B INTS11 KCTD10 KRTCAP2 MPV17 MRPS2 MST1 MYB NAA40 NABP1 NAGK NDRG2 NICN1 NOL8 PCID2 PCYT1A PFKL PLAGL1 PPP1R12A PSD4 PTGES2 RACK1 RBM39 REPS1 RNASET2 RNF216 RNF32 RPL13A RPL27A RPLP0 RUSC1 SCYL3 SDAD1 SEC16A SECISBP2 SIPA1L1 SLC35H1 SLC43A3 SYTL2 TAF1D TCP1 TIMM17B TMBIM1 TMEM134 TMEM25 TMEM268 TNK2 TNPO3 TPT1 TRIP12 TTC23 VASH2 VPS26C VPS37A VTCN1 WDR26 WDR45 WDR77 WDR91 XPNPEP1 ZMIZ2 ZNF177 ZNF337 ZNF462 ZNF692
Column: srep01689-s2.xls-S38a-3_Exclusion_in_Normal-GeneID; srep01689-s2.xls-S38a-3_Exclusion_in_Normal-geneSymbol
Caption: Supplementary InformationSupplementary Files

Genes (13): AKAP13 ALPK1 ARHGEF10 CEP78 CSNK1G3 GRAMD2B PAM PCM1 PHF20L1 PRPF4 RABL6 SDCBP WWC1
Column: srep01689-s2.xls-S38a-4_Inclusion_in_Normal-GeneID; srep01689-s2.xls-S38a-4_Inclusion_in_Normal-geneSymbol
Caption: Supplementary InformationSupplementary Files

Genes (130): ADARB1 ADGRB2 AKR1E2 ARHGAP26 ARHGEF5 ATAT1 AUP1 BCL2L1 BCS1L BDH2 BPTF BUD23 CCDC14 CCDC191 CDKN1C CIBAR1 CIZ1 COA1 CRACR2A CSAD CTNND1 DAG1 DCAF13 DDX51 DET1 DGCR6 DGKZ DIS3L2 ELMOD3 ELN ENGASE ENTPD4 EWSR1 FAAP20 FBXO38 FOXP2 FUZ GAPDH GCNT2 GSTK1 HMGN2 HNRNPH3 HPS5 HSF1 IL1B IL32 INPP4A IQCB1 IQCN IRF9 KIF12 KLC1 KRABD3 LARP7 LETM2 LLGL1 LRRCC1 MATR3 MBD5 MED23 MIGA2 MRPL11 MYB NDUFV1 NEK11 NFIB NICN1 NIT1 NOD2 NSUN4 OBSCN PACRGL PAXBP1 PDCD6 PHB1 PHC1 PHOSPHO2 PIGA PIGT PLAGL1 PLEKHA1 PLOD3 POMT1 PPP2R2A PRDM4 PSMC6 PTMA PYROXD2 RAB15 RABGGTB RAN RNF185 RPL13A RPL15 RPP30 RPS12 RPS3 RPS6KB2 SDHC SKA2 SLC52A2 SMARCA2 SNX25 SPEG SPINT1 SYVN1 TACC2 TAF1D TAMALIN TCF7 THBS1 TLE2 TMEM150A TOP3B TRO TTC8 TTLL3 U2AF1 UGGT1 UNKL UPP1 VDR WDR90 XPNPEP1 XPOT ZCCHC17 ZMYM2 ZMYM5 ZNF7 ZXDC
Column: srep01689-s2.xls-S38b-2_Inclusion_in_Cancer-GeneID; srep01689-s2.xls-S38b-2_Inclusion_in_Cancer-geneSymbol
Caption: Supplementary InformationSupplementary Files

Genes (139): ABCC3 ABCD4 ACO2 ADARB1 ADGRB2 AKR1B1 AKR1E2 ARHGAP26 ASAP3 BBX BCL11A BCS1L CABYR CCDC191 CEP68 CERS5 CHCHD7 CIBAR1 COX7C CPNE1 CPSF3 CRACR2A CS CSPP1 DAB2 DAG1 DCAF11 DCUN1D4 DGKZ DIS3L2 DLG1 DMAC2L DMAP1 DPY30 DYNC2I1 EIF3L ELMOD3 ELN FAAP100 FBXO3 FKBP10 FNTA FOXP2 FUZ GAPDH GAPVD1 GEMIN8 GET1 GGA1 HMGN2 HNRNPH1 HPS5 HSD17B7 IFI44 ING5 IQCB1 ITGB1BP1 IVD KIAA0586 KIF12 LAS1L LETM2 LETMD1 LRRCC1 MAN2A2 MATR3 MCTS1 MFF MRPS11 MTMR2 MTRF1 MYB MYO1G NCDN NELFCD NFIB NGLY1 NIT1 NLRC5 NOL8 NPRL3 NT5C3B NUP98 OBSCN OSBPL3 OSBPL9 P4HA2 PCBP4 PCID2 PFKM PGAP2 PHC1 PIGT PNISR POLR2G PPIE PPP1R12A PPP2R2D PTPRE PYROXD2 RAB15 RALGDS RBM5 RETSAT RNF185 RPL7A RREB1 SDHC SH3YL1 SLC12A7 SLC17A9 SMARCA2 SNX25 SPATA20 SPATA7 SPEG SS18L1 TACC2 TAFAZZIN TATDN1 TCF7 TFRC THOC2 THOC5 TMEM150A TMEM177 TOX4 TRAPPC11 TRAPPC14 TSN TSPAN4 UBE2N UMPS UNKL VEGFA WDR90 ZC3H11A ZC3HAV1 ZNF561
Column: srep01689-s2.xls-S38b-3_Exclusion_in_Normal-GeneID; srep01689-s2.xls-S38b-3_Exclusion_in_Normal-geneSymbol
Caption: Supplementary InformationSupplementary Files

Genes (22): AFMID ANKRD6 DMKN ELN ENOSF1 EPB41L1 EPS8L1 GYG2 KMT5A LSM2 MAP1LC3B PICK1 PKIG PTPN12 RAC1 RAP1B SLC30A6 SPAG8 SRP72 STX16 TRIM5 UBE2Q2
Column: srep01689-s2.xls-S38c-1_Exclusion_in_Cancer-GeneID; srep01689-s2.xls-S38c-1_Exclusion_in_Cancer-geneSymbol
Caption: Supplementary InformationSupplementary Files

Genes (20): ARIH2 BBS1 CCDC85C EPB41L2 FBXL13 GRIP1 HNRNPD JHY KLHL29 LMO7 MAP4K5 MOK SCN2A SERGEF SH3YL1 SLC43A3 ST7L TMEM71 YY1AP1 ZNG1A
Column: srep01689-s2.xls-S38c-2_Inclusion_in_Cancer-GeneID; srep01689-s2.xls-S38c-2_Inclusion_in_Cancer-geneSymbol
Caption: Supplementary InformationSupplementary Files

Genes (59): ABCB8 ABHD11 ANKRD10 ANXA2 CATSPERB CCT2 CD86 CDK10 CMTM1 CNOT2 CWF19L1 DENND2B DNM1L DTYMK ENDOV FBXL13 GALNT7 GRIP1 HDAC8 HLCS IFNAR2-IL10RB IL6ST IMMP1L INTS6 LDLR MATR3 MCCC1 MICU1 MLH1 MPC1 MYB NGLY1 PHF20 PPP2R5C PTK2 RILPL2 RMND5B ROBO3 RRM2B SCN2A SIGIRR SIPA1L1 SLC35H1 SLC38A9 SRPK1 STAU2 TARBP1 TBC1D22A TENT2 THADA TMEM14B TMEM71 TNC TNFRSF25 TNS1 TXNRD1 ZBP1 ZNF562 ZNG1A
Column: srep01689-s2.xls-S38c-3_Exclusion_in_Normal-GeneID; srep01689-s2.xls-S38c-3_Exclusion_in_Normal-geneSymbol
Caption: Supplementary InformationSupplementary Files

Genes (50): AASDH ARFGAP2 ATP7B BCL2L11 CACNA1D CCDC66 CD302 CDC42 CEACAM1 CMC2 DENND1A DLG1 DMKN DNM1 EPB41L2 FAM184A FCHSD1 FGFR2 GAPVD1 GCOM1 GOLGB1 GYG2 HACL1 HEATR5A HNRNPC ITGA6 KRIT1 MDM2 MRPL48 NAP1L1 NSUN2 PACSIN2 PCED1A PDE4DIP PLAT PPP1R8 PTGES3 RANBP3 RAP1B RELA SERGEF SLC37A3 STX16 TCF7L2 TOM1L2 TRIO TSC1 TTC21A TTC6 VPS28
Column: srep01689-s2.xls-S38c-4_Inclusion_in_Normal-GeneID; srep01689-s2.xls-S38c-4_Inclusion_in_Normal-geneSymbol
Caption: Supplementary InformationSupplementary Files

Genes (454): AAAS AASS ABCC5 ABCD4 ABCF3 ABHD14B ABTB1 ACAD10 ACAD11 ACAD8 ACBD4 ACCS ADAM32 ADAM33 ADAMTSL1 ADARB1 ADCY4 ADD1 ADGRL4 ADHFE1 AFTPH AGER AKNA AKR1C1 AKR1C2 ALDH3B1 ALS2CL AMT AMZ2 ANAPC5 ANKRD52 ANKZF1 ANO9 AP1G2 APBB1 APEX1 ARFGAP1 ARHGAP26 ARHGAP9 ARHGEF4 ARMCX4 ARPC3 ARRDC1 ASTE1 ATAT1 ATF3 ATG16L1 ATG16L2 ATP5MC1 ATXN7L2 BAZ2A BBS1 BCKDHB BCL2L11 BCL3 BCS1L BDH2 BRD1 BTF3 BTN3A2 C1QTNF6 C8orf58 CACNB3 CAPRIN2 CARD19 CARD9 CARS1 CARS2 CASP4 CCDC136 CCDC157 CCDC183 CCDC24 CCDC28B CCDC88B CCDC90B CCHCR1 CCNK CCNL2 CD164L2 CD3E CDK16 CDK20 CEACAM19 CFAP119 CFAP157 CFAP410 CFAP69 CFAP70 CHORDC1 CHRD CIMAP3 CIZ1 CLMN CLU CNNM3 COASY COL17A1 COL7A1 COPS6 COQ10A CPNE1 CPT1B CRBN CRELD1 CRIP1 CSF3 CSTPP1 CUTA CYP4F12 DALRD3 DCAF11 DCTN3 DDAH2 DDIT3 DDR1 DDX11 DDX18 DDX47 DDX51 DFFB DGKA DGKZ DHRS13 DHRS4L2 DMKN DNAH1 DNAH10 DNAJC11 DNHD1 DOCK8 DPF2 DPP7 DRC3 DTX3 DXO DYNC1LI1 ECHDC2 EFCAB7 ELMOD3 ELP5 ENDOV EPS8L1 ERI1 ERICH1 ESPL1 EWSR1 EXOC7 F12 FAABTP FAH FAM135A FANK1 FBXO7 FLII FLNA FTH1 FYCO1 GAA GABARAPL1 GALT GAPDH GAREM2 GBGT1 GDPD3 GLYCTK GMPPA GPAA1 GPATCH4 GRIP2 GTF2H2 GUCY1A1 HAAO HAT1 HAX1 HCFC1R1 HDAC10 HDAC7 HDLBP HEXD HID1 HLA-C HMG20B HMGN1 HMGN2 HNRNPH1 HS2ST1 HSH2D HTRA2 IDH3B IFFO1 IFT27 IFT80 IK IL32 ILK ILKAP INPP5J INTS6 INVS IRAG2 ISCU ITGA3 ITGA5 ITPRID2 IZUMO4 KAZN KCNC4 KDM2B KDM3B KIZ KLF6 KLHL35 KLK5 KLRK1 KRT15 KRT18 KRT8 LAMA4 LARGE2 LIMS2 LLGL1 LMNTD2 LST1 LUC7L LYPLA2 MAMDC4 MANSC1 MAP1LC3A MAP2K2 MAP7D1 MAPKBP1 MARS1 MCOLN1 MDK MDP1 MIB2 MICALL2 MKRN1 MOK MRPL55 MST1 MSTO1 MUS81 NAGA NAGK NCKAP5L NDRG2 NECAB3 NFKBIA NFKBIZ NICN1 NKIRAS2 NLK NME4 NMRK1 NOTCH4 NPHP1 NPHP4 NPR2 NRBP2 NT5C3B NXF1 OBSL1 OTUD5 OVGP1 PA2G4 PABPC4 PAPOLG PAQR6 PCBP4 PCID2 PCNX2 PDE4DIP PFDN5 PFKL PGGHG PHF1 PHF20L1 PHF7 PHLDB1 PHRF1 PIDD1 PIGQ PILRB PKD1 PLAGL1 PLCD4 PLEKHH2 PNPLA7 PNPT1 POLM POLR2G POLR3C POMT1 PPFIBP2 PPIL2 PPP1R16A PPP1R7 PQBP1 PRKD2 PRMT5 PRP4K PRRC2A PRRG2 PSMB4 PSMB9 PSMD11 PSMD13 PSMD4 PSME2 PTGR2 PTGS2 PTMA RABGGTA RABL6 RACK1 RAD52 RAI2 RALGDS RANGRF RAPGEF3 RASL10A RASSF7 RBM33 RBM39 RCCD1 RCHY1 REC8 RNF123 RNF207 RNF44 ROBO3 RPL10 RPL12 RPL13A RPL18 RPL28 RPL3 RPL7A RPL9 RPLP1 RPS2 RPS27 RPS28 RPS6KB2 RRP8 RSRC2 RUFY1 SAMD4A SCARB1 SDK1 SEMA3B SEPTIN3 SETD6 SETMAR SF3B1 SH3TC1 SHISA5 SHROOM4 SKIL SLAIN2 SLC25A37 SLC26A6 SLC39A9 SLC41A3 SLC75A1 SLCO1A2 SMARCC2 SMARCD3 SMARCE1 SMOX SNRPA1 SNRPE SNX16 SORBS3 SP140L SPAG4 SPATA7 SRSF5 SSB SSR2 STAG3 STEAP2 STING1 STK32C SYT8 SYVN1 TAFAZZIN TBC1D25 TCEAL4 TDG TELO2 TFAP2A THADA TINAGL1 TKFC TLE2 TMEM107 TMEM138 TMEM150A TMEM175 TMEM218 TMEM25 TMEM33 TMEM41B TMEM91 TNFRSF10B TNFRSF25 TNNT2 TNS2 TPM3 TPT1 TRA2A TRAPPC13 TRAPPC6B TRIM27 TRIM45 TRIM69 TRMT112 TRMU TRO TROAP TRPT1 TSSC4 TTLL3 TUBGCP6 UBXN1 UNC45A VARS2 VILL VPS28 WBP1 WDR45 WDR70 WDR83 WDR90 WDTC1 XPOT YBX3 YDJC YPEL4 ZDHHC4 ZGPAT ZNF10 ZNF419 ZNF438 ZNF577 ZNF662 ZNF691 ZNF692 ZNF7 ZNF711 ZSWIM8
Column: srep01689-s2.xls-S38d-2_Inclusion_in_Cancer-GeneID; srep01689-s2.xls-S38d-2_Inclusion_in_Cancer-geneSymbol
Caption: Supplementary InformationSupplementary Files

Genes (792): ABCB9 ABL2 ACCS ACLY ACTN4 ACTR2 ACVR1B ADAM9 ADARB1 ADGRG1 AFDN AFMID AHCTF1 AHCYL1 AHI1 AHSA1 AK2 ALKBH2 ALKBH3 ALPK1 ALS2 AMD1 AMMECR1L ANAPC10 ANK2 ANKLE2 ANKMY1 ANKRD11 ANKRD28 ANP32B ANXA2 ANXA5 ANXA6 AP3D1 AP5M1 APAF1 APCDD1L API5 ARF4 ARFGAP1 ARHGAP42 ARHGEF3 ARHGEF9 ARID5B ARIH1 ARIH2 ASNS ASPSCR1 ATAD2 ATAD2B ATF2 ATG12 ATG16L2 ATP1B3 ATP2B1 ATP2C1 ATP5PB ATP6V0B ATP9A ATPAF2 ATXN2 AUTS2 AXL B3GALNT2 B4GALT4 BANP BBOF1 BCAR1 BCAT2 BCL2L11 BID BIRC3 BLOC1S6 BLTP2 BOC BOD1L1 BRD10 BRPF3 BZW1 C19orf12 C6orf136 CALCRL CANX CAPN10 CAPRIN2 CAST CBX4 CCDC122 CCDC14 CCDC57 CCDC66 CCDC82 CCDC91 CCDC92 CCM2 CCNT2 CCT4 CD36 CD44 CD53 CD63 CD79B CD81 CDC42SE2 CDH1 CDH11 CDK16 CDK5RAP1 CDK5RAP2 CDK8 CDYL CEACAM1 CENATAC CENPC CEP164 CEP170 CEP95 CERS4 CFAP69 CHD4 CHTOP CIDEB CISH CKMT2 CLDND1 CLIC1 CLPX CMTM7 CNOT2 CNOT7 COA1 COASY COG2 COL1A1 COL1A2 COL3A1 COL9A2 COPE COX17 CPAP CPNE1 CPSF4 CPSF6 CREBZF CRIP2 CRTAP CRYZL1 CS CSAD CSF2RB CSNK1D CSRP1 CSRP2 CTBP1 CTBP2 CTDSP2 CTDSPL CTNND1 CUL2 CXXC5 CYYR1 DAP3 DBR1 DCAF6 DCTD DCUN1D4 DCUN1D5 DDX11 DDX3X DEDD2 DENND3 DENND5A DGKA DGLUCY DHRS4L2 DHRS7B DLG1 DLG3 DLST DMTF1 DNAJA1 DNAJB6 DPP4 DPY30 DTWD1 DYRK3 EBPL ECHDC2 EDEM1 EEA1 EEF1A1 EEF1D EEIG1 EFS EGLN3 EHBP1L1 EIF1 EIF2S3 EIF3I EIF4A1 EIF4B EIF4G1 EIF4G2 ELK3 ELL2 ELMOD3 ENO1 ENOSF1 ENTPD1 ENTPD6 ENTREP1 EPB41L1 EPB41L2 EPM2A ERBIN ERCC1 ERF ESM1 ETHE1 ETV3 EVA1C EVC EWSR1 EXD2 EXOC3 EXTL2 EYA3 FAM107B FAM114A2 FAM193B FAM221A FAM53B FAM91A1 FASTKD4 FBH1 FBRS FBXO3 FBXO33 FBXO38 FDFT1 FGF13 FGFR1OP2 FILIP1L FIP1L1 FLAD1 FLOT2 FOXK2 FOXN3 FRMD4A FRS2 FURIN FXR1 FYN FZD6 G3BP1 G3BP2 GABARAPL1 GALE GAPVD1 GATA2 GATAD2A GCNT2 GCOM1 GCSAM GDPD5 GGACT GGCX GGT5 GIMAP4 GIPC1 GK GLB1 GLCCI1 GLS GNAI2 GNAS GNG2 GPALPP1 GPHN GRAMD1A GRB10 GSE1 GSTZ1 GTPBP10 GUCD1 GYPC HAPLN3 HERPUD2 HIVEP2 HLA-F HM13 HMCN1 HMGA1 HMGN1 HNRNPA1 HNRNPA3 HSF4 HSP90AA1 HSP90AB1 HSPD1 HUWE1 HYI IFI27L1 IFNAR2 IFRD2 IL16 IL18BP IL33R IL7R ILF2 ILF3 IMMP1L INPP5K IRF1 IRF6 IRF9 IST1 ISYNA1 ITGB6 ITPRID2 JADE1 JAG1 JAG2 JPT2 KALRN KCNJ15 KCTD9 KDM3B KIAA0040 KIAA0319L KIAA1191 KIF12 KIFC3 KIN KMT2E KMT5A KMT5B KRT15 L2HGDH LAMA5 LAMTOR3 LARP1 LARP4 LDLR LDLRAD4 LETMD1 LGMN LIFR LIMK2 LMNA LMO7 LRRCC1 LRRFIP2 LSM12 LSM14A LSM14B LTBP1 LUC7L LUC7L3 LYPD6B LYRM1 LZTS2 MACROH2A1 MAK MAP2 MAP2K3 MAP3K8 MAP7D1 MAPT MARF1 MATR3 MBTD1 MCL1 MCM3 MCMBP MCOLN3 MDH1 ME3 MECP2 MED6 MEF2D METTL1 MICA MICOS10 MIOS MKRN1 MMP19 MMP24OS MMS19 MOGS MOK MORF4L1 MOSMO MPV17 MRPL3 MRPL38 MRPL55 MRPS17 MRPS6 MRRF MTDH MTERF3 MTERF4 MTMR12 MTRF1 MUTYH MX1 MYCBP2 MYLIP MYO10 MYO18A N4BP2L2 NACA NADK NAF1 NAMPT NAP1L1 NAP1L4 NCALD NCK1 NCOR2 NCS1 NDUFAF6 NDUFB2 NETO2 NF1 NFIC NFKBIE NFKBIZ NHERF1 NHSL3 NKTR NOAZFP NOD1 NOD2 NONO NOSTRIN NPHP4 NR1H3 NR2C2AP NRIP1 NRP1 NSMF NSRP1 NSUN2 NUBP2 NUP50 NUP58 NUP98 NXPE3 OGFOD2 OSBPL9 PACRGL PACSIN3 PALM2AKAP2 PAN3 PAPOLA PARP6 PARVA PBX1 PBX3 PCBP4 PCM1 PCNP PCNX1 PDCD4 PDIA3 PDSS1 PEA15 PEX16 PEX5 PFDN2 PGM3 PHACTR4 PHF11 PHF12 PICALM PIK3C2A PILRB PINX1 PISD PITHD1 PKM PKP4 PLAGL1 PLAT PLCL1 PLD3 PLEKHS1 PLPP1 PNISR POLG PPFIBP2 PPP1R2 PPP1R3E PPP2R5A PPP2R5C PPT2 PRDM2 PREPL PRKAG2 PRKCI PRKRIP1 PRMT1 PROSER1 PRPSAP2 PSMA4 PSMA6 PSME4 PTBP3 PTK2 PTMA PTP4A2 PTPN12 PTPN2 PUM1 PWWP2A PYM1 QKI QTRT2 RAB1A RAB30 RAB34 RABGGTB RAC1 RAD1 RAD23B RAD51D RALGAPB RAN RANGAP1 RAP1B RBKS RBM15 RBM3 RBM39 RBM47 RBM6 RBMX RCC2 REL RELA RERE REXO2 RGS12 RHNO1 RHOH RHOQ RIC8B RMDN2 RMP64 RNF121 RNF185 RNF24 RNF38 RNF43 RNPS1 RO60 RPE RPL15 RPL18A RPL3 RPL5 RPN2 RPS25 RPS6KL1 RSRC2 RWDD3 S100A13 SAMD4B SAP30 SAR1A SCAPER SCHIP1 SCMH1 SDR39U1 SEC16A SEC31A SEC61A1 SELENOI SEMA3E SEMA4B SEMA4C SEMA6A SENP5 SENP7 SEPTIN11 SEPTIN2 SEPTIN7 SERF2 SERGEF SERPINA1 SETD5 SETD9 SETMAR SFMBT1 SGCD SGK3 SH3PXD2A SH3YL1 SHOC2 SIGIRR SIK1 SIPA1L1 SIX5 SLC25A14 SLC25A29 SLC25A30 SLC25A32 SLC33A1 SLC35B3 SLC37A4 SLC38A2 SLC38A6 SLC7A2 SLC7A6 SLC9A7 SMC4 SMCHD1 SMG7 SMPDL3A SMTN SNRPA1 SORBS2 SP100 SP3 SPAG1 SPATA13 SPATA20 SPATA7 SPCS2 SPP1 SPRY1 SRD5A1 SREBF2 SREK1IP1 SRPK2 SRRM2 SRSF11 SSB ST13 ST14 ST3GAL3 ST3GAL6 STAU1 STAU2 STING1 STK24 SULF1 SUN2 SYNCRIP SYTL2 TAB3 TACC1 TAGLN2 TAMM41 TANK TAPBP TASOR2 TBC1D10B TBC1D32 TBC1D5 TBC1D8 TBL1XR1 TBPL1 TBX2 TCF7 TCF7L2 TCOF1 TCP1 TCTN1 TDP1 TERF2 TET2 THAP1 TIMM8B TIMP1 TINAGL1 TJP1 TJP2 TLE3 TLE4 TLK2 TMEM106B TMEM116 TMEM120B TMEM150A TMEM222 TMEM51 TMX2 TNC TNFRSF10B TNFRSF12A TNFSF10 TNIP1 TNXB TOP2B TOR1AIP2 TPM1 TPM3 TPRG1 TPT1 TRA2A TRAPPC10 TRIM26 TRIM27 TRIM3 TRPC4AP TSC22D1 TSC22D2 TSPAN7 TSR1 TTC3 TTLL5 TTLL7 TTYH1 TUBA1C TUBB3 TUBB4B TUFT1 TUG1 TUT7 TXNRD1 UBE2B UBE2D3 UBE2Q2 UBE2S UBE2V1 UBOX5 UBQLN4 UBR5 UIMC1 UQCRB USP10 USP12 USP25 USP34 USP54 USP9X VDR VEZT VMP1 VPS26A VPS37A VPS37B VWDE WAC WDR59 WDR82 WDR89 WIPF1 WNK1 WRNIP1 XBP1 XIAP XPO6 YAF2 YEATS2 YTHDF2 YWHAE ZCCHC8 ZEB1 ZFAND3 ZFAND5 ZFAT ZHX3 ZMAT1 ZMIZ1 ZMYM5 ZNF10 ZNF142 ZNF202 ZNF207 ZNF227 ZNF248 ZNF263 ZNF266 ZNF28 ZNF418 ZNF528 ZNF532 ZNF561 ZNF598 ZNF655 ZNF691 ZNF706 ZNF789 ZNF92 ZNG1A ZNG1E ZNRD2 ZZZ3
Column: srep01689-s2.xls-S38e-2_Inclusion_in_Cancer-GeneID; srep01689-s2.xls-S38e-2_Inclusion_in_Cancer-geneSymbol
Caption: Supplementary InformationSupplementary Files

Genes (606): ABCA8 ABI1 ACER3 ACTR2 ADAM10 ADAMTS9 ADGRG1 ADH5 AHCTF1 AIG1 AK2 ALG9 ALS2 ANK2 ANK3 ANKRD10 ANKRD46 ANXA2 ANXA6 AOPEP AP3M1 AP3S1 APBB2 APCDD1L APOL1 APOL2 APOL3 AR ARFGAP1 ARHGAP27 ARHGEF11 ARHGEF3 ARHGEF9 ARID4A ARID4B ARIH2 ARL13B ARL5A ARMC10 ARMC6 ARPC1A ARPC2 ASAP1 ASPSCR1 ASTE1 ASXL1 ATG12 ATP11B ATP2B1 ATP6V1H ATP9B AZIN1 B4GALT4 BANP BBIP1 BBS1 BBS9 BCAR1 BCAS4 BCL11A BCL2L11 BIRC3 BOLA3 BRD9 BROX BTBD10 BZW1 C1orf174 C2CD5 CA2 CALD1 CAPZB CARS1 CASP3 CBLB CBR4 CCDC57 CCDC91 CCDC92 CCM2 CCNB1IP1 CCNC CCND3 CD36 CD55 CD82 CDC42 CDC42BPA CDC42EP1 CDCA7 CDK10 CDK5RAP1 CEACAM1 CELF1 CENATAC CENPC CEP170 CEP57 CEP83 CERS5 CERT1 CFAP69 CFLAR CHCHD6 CHD6 CHD8 CHKB CHMP2B CHP1 CISH CKMT2 CLASP1 CLDN12 CLEC2D CMC2 CNIH1 CNOT2 CNOT7 CNOT8 CNOT9 COA1 COG2 COG4 COL9A2 COPS5 COPS7B COX17 COX7C CPAP CPNE1 CPSF6 CRYZL1 CTBP2 CTDSPL CTNNA1 CUL3 CXXC5 CYB561A3 CYRIB CYTH3 CYTIP DAZAP2 DCTD DDX11 DDX39B DECR2 DENND10 DGCR2 DGKH DGLUCY DIPK2A DNAJA1 DNAJB14 DNAJB6 DNM1L DOCK8 DPH5 DPP4 DTNA DTYMK DYM DYRK1A EAF2 EBAG9 EBPL ECHDC1 ECHDC2 EDRF1 EEA1 EEF1D EFEMP1 EIF3E EIF3H EIPR1 ELP6 ENPP2 ENTPD1 ENY2 EPB41L2 EPM2A EPS8 ERCC6L2 ERCC8 ETV6 EVL EXD2 EXOSC3 EXTL2 EYA3 EZR FAF1 FAM107B FAM204A FAM91A1 FBXO9 FDFT1 FEZ2 FHIP1A FILIP1L FMNL2 FMO1 FMO3 FOXN3 FYN FZD6 GALE GALK2 GAPVD1 GART GATA2 GCNT2 GCSAM GGACT GGT5 GGT7 GK GLCCI1 GNAS GNG2 GNLY GNPTAB GOSR1 GPHN GRAMD2B GRB10 GRHL1 GRK3 GSTZ1 GUCY1B1 GYG1 HACE1 HDLBP HELLS HERC1 HMGA1 HNRNPC HNRNPH1 HPS4 HUS1 HUWE1 ICE2 IDH3A IFI27L1 IFI44L IFT122 IL16 IL18BP IL33R IMMP1L IMPA1 INPP4B INPP5K INTS12 IP6K2 IQCH IRX5 IST1 ITGA6 JADE1 JKAMP JMJD7 KCMF1 KCNMA1 KDM4C KDM7A KIF2A KIFC1 KLHL18 KLHL28 KLHL5 KRTCAP2 KYAT3 L2HGDH LAMA5 LAMB1 LDB2 LMNA LMO7 LRIG2 LRRC28 LRRC51 LRRFIP2 LSM12 LUC7L3 MAK MAP2 MAP3K4 MAPK1IP1L MAPK9 MAPT MARCHF2 MARK3 MBD5 MCCC1 MCOLN3 MEAK7 MECP2 MED15 MED6 MEF2A MFF MINDY3 MIS18BP1 MKRN1 MMP24OS MORF4L1 MPHOSPH8 MPP1 MRM2 MRPL37 MTERF4 MTFR1L MTHFD1L MTMR12 MTX2 MUTYH MXD4 MYB MYCBP2 MYO10 NAA20 NACA NAF1 NAMPT NAP1L1 NAT10 NBAS NCALD NCK1 NDUFAF6 NDUFS4 NDUFV1 NELFA NELFE NEU3 NFXL1 NGLY1 NME4 NOC4L NOD1 NOSTRIN NPAT NRDC NSMAF NSUN2 NUB1 NUP35 NUP50 NUP54 OCRL OGFOD2 ORC3 OSBPL9 PACRGL PACSIN2 PACSIN3 PASK PAWR PAXIP1 PBX1 PCBP4 PCED1B PCMTD1 PCNX1 PDCD6IP PDE4DIP PDE7A PDIA3 PDSS1 PFDN5 PFKFB3 PGM3 PHC2 PHF20 PIP5K1B PLA2G12A PLAGL1 PLAT PLXNB3 PNISR PNO1 POFUT2 POGZ POLA1 POLR3H POU2F1 PPARG PPM1K PPP1R3E PPP2R5C PPP3CB PPP6R3 PPWD1 PRKAG2 PRMT1 PROM1 PRPF40A PTBP2 PTGER4 PTK2 PTPN12 PTPN2 PTPN4 PUF60 PWWP3A R3HDM1 RAB2A RAB5C RAD1 RAD17 RAD51D RAI14 RAP1B RAPGEF2 RAPGEF5 RASA1 RBIS RBKS RBM14 RBMS1 RBMX RBSN REL RELCH RERE RFFL RHOH RHOQ RIC8B RIF1 RMDN2 RNF121 RNF216 RNF24 RPE RPL15 RPL37 RPL7L1 RPS6KL1 RSBN1 SCFD1 SCML1 SCOC SDHC SEC22C SEC61A1 SEC63 SELENOK SEMA3E SEMA6A SEPTIN11 SEPTIN2 SERGEF SERHL2 SETMAR SFMBT1 SGCD SGK3 SH3YL1 SIGIRR SIPA1L1 SKP1 SLC20A2 SLC25A14 SLC25A30 SLC25A40 SLC37A4 SLC38A6 SLC41A2 SLFN12L SLU7 SMG1 SMIM14 SMU1 SND1 SNRPA1 SNU13 SNX13 SORBS1 SORBS2 SPARC SPATA7 SPATS2 SPCS2 SPG11 SREK1IP1 SRPK2 SRSF7 SS18 SSR4 ST13 ST3GAL1 ST3GAL3 ST7L STAM STARD3NL STEAP1 STK38L STK4 STK40 STX16 STXBP5 SYNCRIP SYTL2 TAMM41 TAOK3 TAPT1 TATDN1 TBC1D10A TBC1D10B TBC1D32 TBC1D5 TBCK TBL1X TBL1XR1 TCF7L2 TCTN1 TENT2 TGFBR2 THADA THNSL2 THUMPD2 TIAM2 TLK2 TM2D3 TMBIM4 TMCO6 TMEM106B TMEM119 TMEM123 TMEM161B TMEM263 TMEM63A TMEM9 TMTC3 TNC TNFRSF10B TNS1 TOR1AIP1 TP53BP2 TPM3 TPP2 TRAPPC3 TRIM14 TRIM24 TRIP6 TSC22D1 TSFM TSPAN7 TTC17 TTC3 TTC39B TTLL7 TTYH1 TUFT1 U2SURP UBAP2 UBE2G2 UBE2V1 UBOX5 UBXN4 UPP1 USP15 USP3 VAV3 VIPAS39 VPS37A VWDE WAC WBP11 WDR1 WDR6 WDR73 WDR89 WIPF1 WNK1 XPO1 YY1AP1 ZBTB35 ZBTB40 ZC4H2 ZDHHC16 ZEB1 ZFAND3 ZFAT ZKSCAN8 ZMIZ1 ZMYM2 ZNF107 ZNF140 ZNF195 ZNF202 ZNF248 ZNF28 ZNF333 ZNF418 ZNF433 ZNF438 ZNF451 ZNF532 ZNF664 ZNF680 ZNF706 ZNF789 ZNG1A ZNG1E
Column: srep01689-s2.xls-S38e-3_Exclusion_in_Normal-GeneID; srep01689-s2.xls-S38e-3_Exclusion_in_Normal-geneSymbol
Caption: Supplementary InformationSupplementary Files

Paper: PMC3631769 (part 7 of 12)
